Gene lists read by software from the paper's tables and supplementary files (Rummagene). Names were converted to human gene symbols, whatever the organism studied; row order is not kept.

Genes (152): TRIM21, CH25H, TPCN1, SECTM1, NPSR1, FGL2, LRP6, PARP14, NECTIN4, LAIR1, ATP13A3, ASNS, LYZ, DAXX, HLA-E, MTHFD2, CHML, CCNYL1, CMTR1, TNFSF13, HERC6, STAT1, FAM117B, SLC7A1, CFB, IFIH1, EVI2A, OAS3, MLKL, NUPR1, MOV10, XDH, PARP10, HELZ2, IRGM, TMEM171, CLEC10A, SCO1, ZBP1, TMEM219, PF4, TDRD7, CCND2, ASCC3, PLXND1, CD274, MTHFR, TRAF1, TREML2, EYA4, GBP6, CAMK2D, ISG20, CD180, JMY, SIGLEC1, SERINC5, PLA2G4A, MAN2A2, NOX4, TCP11L2, KLHL24, IFI16, ISG15, SDC3, SFT2D2, USP18, SLAMF9, TIMELESS, XAF1, RAPGEF2, IL12RB1, SLFN12L, IFIT3, IFITM3, PLEKHN1, STAP1, TENT4A, STAT2, STK17B, SLC7A5, ZNFX1, NMI, PARP11, DHX58, SLFN13, IVNS1ABP, PNPT1, PIK3AP1, IL15, HFE, TOR1AIP1, GRK4, ABCA6, AP2A2, EIF2AK2, TRIM14, SLC2A6, SLCO3A1, SLC1A4, IL18BP, CCL5, MITD1, GBP5, ARRB1, LRCH3, ATP10A, SASS6, CARS1, UACA, YPEL2, CCR5, TLR9, TNS1, SP140, LIPG, RSAD2, SETDB2, TAP1, SLFN5, DDX60, TAPBP, TXLNB, TMEM229B, CLK1, CD300E, HEPACAM2, IRF7, RUMY1, NT5C3A, PARP9, PHF11, PRR5L, UBA7, BATF2, PELI1, CREB5, SLC16A7, UBE2L6, TOR3A, SLC25A22, GPR34, SEMA4D, LUZP1, HDC, HLA-A, TMEM150B, GBP4, CD72, C19orf12, ST6GAL1, SP110
Column: NIHMS1521221-supplement-Table_S1.xlsx-Gene_Expression-Ingenuity_GeneSymbol
Caption: infection, the MM transcriptome was markedly changed, with 39 down- and 176 up-regulated genes (**Supplementary Table 1**)

Genes (336): ITK, MAP3K14, ELK1, IL12B, DICER1, PTPRJ, IL10RA, TYK2, CD40LG, IL4, PLAAT4, MAVS, PSMA2, MAP3K8, IRF2, PSMC5, TNFAIP2, CCL3, INSIG1, EP300, SLC9A3, SOX3, PDLIM2, SPIB, TAB1, PTGER4, NFKBIA, SAMSN1, CREBBP, ANKRD17, SMARCB1, RNASEL, VIP, IFI30, IL6, PPP3CB, MAPK8, TBL1XR1, IL18, CSF3, TICAM1, DUSP2, CFTR, IFNLR1, CEBPE, CCL2, SPTBN4, IFNA6, GMNN, PSEN1, PTEN, GPD1, PARP9, IFNL1, IFNA8, TREX1, CSF1, RICTOR, OPRK1, TERT, BTK, IFNA14, USP18, STK40, RNASEH2B, SOX11, BTNL2, TNF, CTDNEP1, EIF2AK2, CD28, IFNA16, RELA, IRF9, STING1, SH2B3, NOD2, RORA, OSM, ADAM8, IGF1, ZNF217, IFNGR1, RUVBL1, NLRC5, PAF1, CDX1, IL27, RETNLB, CCL3L1, E2F1, IL24, KLF4, DOCK8, TSC2, NR3C1, CSF2, RFXANK, TLR6, LEPR, JUN, SQSTM1, ATP6AP2, APP, PTPN1, ARHGAP21, IKBKB, MYC, IKBKG, BAK1, ELF4, CCR5, TGM2, CELA1, MARK2, IFNA17, TICAM2, NSD2, CEBPB, HERC5, MSR1, MAPK9, KRAS, ERN2, IFNA5, PLK4, PIK3R1, S100A4, EIF4B, FOXP3, SKP2, RBM5, TRIM24, MET, CBLC, ALDH2, SMARCA4, BAX, REL, SATB1, IRF3, IRF7, PSMD6, WNT5A, NFATC2, TRAF3, CD5, FOXO3, DYSF, PLK2, IFIH1, EBI3, FADD, NAGLU, THPO, SPRY4, MYD88, IRF4, IFNB1, ADIPOQ, KRT17, CXCL10, IFNAR2, MYCT1, APOE, POLDIP3, KHDRBS2, YWHAE, FCER1G, RPSA, IFNE, GAPDH, TANK, FCGR2B, STAT2, IFNG, STAT3, RIGI, PSMC4, BRCA1, TNK1, TONSL, IFNAR1, EIF2AK3, PPP2CA, GTF2B, ZC3H14, B2M, IRF8, IL5, SOCS1, ATF3, SPI1, PIK3R2, TNFSF12, SP1, IFNA4, PLAU, JAK2, ACKR2, KCTD11, AP1M1, TLR4, FLT3, SASH1, F2, IRF1, IFNA21, ATF2, SLC25A13, NOS2, HRAS, GFI1, IFNL3, IFNA10, TLR9, NLRP12, CD44, KCNN4, ANGPTL4, NCOA2, IFNK, IL27RA, PRPF4, SUMO2, MAP3K7, KIT, ORMDL3, ZKSCAN3, TNNI3, CREB1, CCL5, MERTK, ELF1, PARP1, TGFA, GTF2H4, ERAP1, ARF6, PHIP, IL1B, SLC16A2, ERVW-1, NPC1, CIDEA, MAPKAP1, USP13, CD5L, TNFSF10, IL1RN, IFI16, MKNK2, CD40, VIPAS39, GNLY, STAT4, TBK1, IFNW1, DNAJB4, UBA7, TFF2, DNASE2, IRAK1, TLR7, RIPK2, TAP1, IL2, SYK, IRF5, TP53, PCBP2, DDX3X, CHUK, RORC, TREM1, ZHX2, TLR5, MEFV, INPP5D, TBP, FZD9, DDX4, NR1D1, TGFB1, USP22, MTOR, SOX1, FABP5, MSC, GLI2, RGS1, KPNA1, IL12A, RARRES2, CC2D1A, LYN, TAPBP, CNOT7, PPIF, IL10, ZBTB16, CACTIN, JAK1, TLR3, MOG, DAZ2, IKBKE, CORT, PTX3, TIRAP, CD38, MMP14, MAPK1, GNA15, ABCC9, CRKL, MAP2K1, IFNA2, ID3, KLRB1, ATF4, KDM6B, NFKB1, MXI1, SUMO3, PSMB9, MLST8, NKX2-3, PRDM1, STAT1, TRIB3, NPC2, IFNA7, RPS6KB2, STAT6, CGAS
Column: NIHMS1521221-supplement-Table_S1.xlsx-Upstream_Regulator_Analysis-Upstream_Regulator
Caption: infection, the MM transcriptome was markedly changed, with 39 down- and 176 up-regulated genes (**Supplementary Table 1**)

Genes (58): TMEM51, INSL6, GRB10, SLC15A2, CDHR1, TAF12, FCSK, IL12B, PLA2G2D, HPSE, KIAA1217, GABBR1, MGST1, CFB, RASAL3, ATP1B2, NFIA, MOGAT1, ADORA1, PLAC8, ADAM19, ACTN1, CDC42BPA, CD200R1L, LY9, CD55, DCLRE1C, GALNT3, SLC4A8, SPG21, ADCY3, CALHM6, PLPPR4, PSMB7, CHRNB4, CLEC4M, FNDC3A, IGF2R, FNDC4, SLPI, CCDC136, TPH1, TIMD4, HAUS8, SCARF1, CDH17, TNFRSF14, SYNGR1, SPIRE1, EIF3H, EDNRB, VILL, ITPRIPL2, JCHAIN, LYVE1, CD209, CD22, TTYH2
Column: NIHMS1521221-supplement-Table_S3.xlsx-Gene_Expression_MHC_II-Ingenuity_Gene_Symbol
Caption: MHC II+ cells and 39 genes (13 up; 26 down) in MHC II– cells (**Supplementary Table 3**)

Genes (25): CLEC6A, SLPI, KCNIP3, GAMT, SLC16A12, APBB1, IL2RG, POU2AF3, EGFL7, SPG21, ADORA1, NRCAM, PLA2G2D, PARVG, SYP, NLRP1, CD209, PLPPR4, CLEC4M, PTPN7, ACY3, EDNRB, ADAMTSL5, CENATAC, VSIG4
Column: NIHMS1521221-supplement-Table_S3.xlsx-Gene_Expression_MHC_II--Ingenuity_Gene_Symbol
Caption: MHC II+ cells and 39 genes (13 up; 26 down) in MHC II– cells (**Supplementary Table 3**)

Genes (200): SLC15A2, PARVG, MAP4K1, BATF3, C1QTNF1, CIITA, GNGT2, NAAA, CLEC9A, LILRB3, FSCN1, PILRA, CDH5, RTN1, C16orf89, CCL22, POU2AF3, COLEC12, MBOAT1, PLA2G2D, LAPTM4B, CADM1, MMRN2, AFAP1L1, GATA2, GSTP1, DELE1, CORO2B, SGCE, RHOJ, CXCL13, AKT3, RUNX3, TIE1, HLA-DMA, LILRA5, C1orf21, DOCK10, TCIM, CLU, ROBO4, CLEC6A, SLC25A19, CLEC10A, ADGRE5, MYO1G, CORT, TLN2, KLF8, CLDN5, HLA-DOB, IL2RG, FBLN5, CTSV, CCR2, ADGRL2, CD93, CD44, NRAP, RAP1GAP2, CYP4F2, GALNT3, TMEM51, GLIPR1, ENPP3, KDR, SH3BGRL2, CD209, JCAD, ZMYND15, MOGAT1, DOCK9, HID1, IMPG2, SFRP4, SCIMP, CXXC5, PSTPIP1, EGFL7, FGFR1, TSPAN7, CAVIN2, HLA-DRB5, HLA-DOA, PTPN22, CRYBB1, ATP8B4, LGALS3, PCED1B, PTPN7, LACC1, ISLR, PLPP3, HLA-DMB, LAT2, ENPP6, EPB41L3, SLC16A12, VIM, CPNE8, CC2D2A, ACY3, CD72, MMP12, IL12B, LY9, PTPRB, CD300LD, RASAL2, SCUBE1, RTL5, RAMP2, GJA1, CCL17, PTPRK, ARHGAP29, IL33R, C2, RGS1, ADCY3, SH2D1B, RYK, HOMER2, LSP1, LYVE1, NEDD9, GJB2, ECM1, TM4SF1, SIRPB1, ADAMTSL5, ADAM19, ARHGEF18, NHERF2, SLAMF8, PLBD1, CLEC7A, ADORA1, AKR1B10, SLAMF6, BCL2A1, CLDN11, HPSE, SLC40A1, NEGR1, CD74, TSPAN32, APBB1IP, NR3C2, NRCAM, HLA-DQB1, PILRB, CEP170B, ABCB1, EDNRB, MCUB, VSIG4, DPEP2, PECAM1, KCNN4, SYNGR1, ST8SIA6, KDELR3, KCNIP3, HLA-DQA1, CHRNA3, TNFSF13B, MXI1, GAPT, STAP1, KLHL3, CD55, DAB2IP, DYNC2LI1, S100A4, TIMD4, SLAMF7, LTC4S, CLEC4C, ATP1B2, MPEG1, MPZL1, TRERF1, GNG11, VHL, NOVA1, JAML, SCOC, CORO2A, CNTN1, PLPPR4, C3, KIAA1217, CRABP1, SHTN1, CCN1, BMP4, MMP25, PLCB2, ITGAX
Column: NIHMS1521221-supplement-Table_S2.xlsx-Gene_Expression_PBS-Ingenuity_Gene_Symbol
Caption: in MHC II+ MMs from r3LCMV-infected mice relative to mock-infected controls at day 30 (**Supplementary Table 2**)

Genes (578): TLR3, COLQ, ELOC, CCR2, NOG, PLA2G2D, HDAC3, CIITA, WLS, TANK, CDH2, SIRT6, SAA1, PROC, DSC2, SGCB, FOXP3, ATG7, FAAH, CEBPA, SYVN1, IL13, AMPD3, HOXA11, MAD1L1, HSP90AA1, PASK, NAPRT, ETS1, YBX1, ALKBH5, SLC25A25, PODXL, DAB2IP, KLF1, IL1B, REL, MAP3K8, MAPK14, HNRNPK, DNAJC15, KCNE3, SLC25A27, NMNAT1, FGFR4, NDST1, NPAS3, FCGR2A, NRP2, ZBTB16, FGF2, DGCR8, IL15, MYT1, POU4F1, RTKN, HMX2, IL10, NKX2-1, INPP5D, WWTR1, TOP1MT, THY1, HRG, EBF1, FUS, TGFB2, IL27, CREB3L4, INSIG1, TAOK2, FHL2, TSLP, GATA6, MMP14, CDH1, IGF2BP3, NFKB1, ENTPD1, CXCL12, CCN2, SMARCB1, NFIL3, MT-ATP6, LAMA2, GJA1, NFKBIZ, FBP1, RNASE2, BMP6, CDK8, NOS2, MPIG6B, TFPI2, COMP, TP63, SLAMF6, IFNAR1, RPN2, TGFA, GJA3, FGF9, RAD21, CNR1, CUL2, CARD8, PRL, CD40LG, VCP, MBD4, CSF3, PPP2CA, HOXA7, HYOU1, AXL, DOCK8, BMI1, TRPM2, FAS, BID, PTBP1, BMP7, KDM6B, APP, POR, MAP1LC3B, DRAM1, SLC25A47, KDM4B, IL11RA, TGM2, GRB10, PROM1, RECQL4, NFKB2, KRT3, CTSB, ADK, PPARG, MYOF, SOX4, RUNX2, TNFRSF13C, SPIB, RELA, CXCL8, AXIN2, HRAS, MAST2, CD300C, CBFB, MYC, IL22, FOXA2, TIAM2, NDUFS1, PGRMC1, PLOD1, SMAD4, NMNAT3, CCR1, TRPC5, EEF2K, RET, CDK9, KLF2, ELF2, NDUFAF1, NOTCH1, AMOT, NEUROG1, PTGER4, MDC1, TGFBR1, RUNX1, CACNA1H, IL10RA, ISL1, TRAIP, EEF1A1, IL27RA, PTPMT1, FOLR1, STK40, MMP9, S100A8, NFKBIA, NKAP, BRMS1, CEACAM1, PRKCD, PAX5, IRF3, IRF8, IL21, PAX3, EBF2, GLI1, PDCL3, HIPK2, RXRB, PIAS4, OPA1, NOS3, PDLIM1, ADA, RAB27A, CHCHD6, BATF2, MAP2K1, MYCL, CD38, IL25, KLF3, KDM1A, TGFB3, ECM1, INSC, MBOAT4, HPS1, NCSTN, GFAP, ZFPM1, IKZF1, RPS19, RELB, SERPINE2, FOXO3, TCL1A, GUSB, ATP5IF1, UFD1, SMC3, RAF1, SREBF2, RXRA, PML, PLK2, ETV1, FBXW8, DNMT3B, IL5, BATF3, WT1, STAT1, NAMPT, LCN2, HOXA3, ATP5F1B, IFNG, GATA2, IL1A, LDHA, SGCD, NBN, NDUFS4, STAT4, IL15RA, TBXT, H2AX, HOXA9, MMP2, SMARCC2, ITGBL1, SERPINF1, ERBB4, RFX5, IKBKB, ARID2, YAP1, EFEMP1, HNF4A, CHD4, HNRNPAB, TLR7, ETV4, SLC39A8, JUN, PARP9, TYROBP, CTCF, NME3, NFE2L2, CTNND1, STAT6, F2R, MYOCD, TNFRSF4, SATB1, C3, ID3, BCL2L2, ESR2, TRAF6, RNASE1, BCOR, LIPE, NANOG, DYSF, RAMP3, MECP2, SOX10, TP73, TINF2, GLI2, CTSK, MYD88, NFAT5, SRRM1, SLC25A23, CARD9, IRF9, HAND2, FZD1, PTGDR2, CLEC7A, GH1, PCYT1A, SP3, ADAM15, OSCAR, CYCS, ENG, EBI3, HHEX, PDIA3, CLDN6, BCL6, CD40, TWIST1, NPLOC4, JUNB, SOCS1, EPO, APOE, RHO, PRKAG3, ZMIZ2, CLDN1, CCNB1, ADORA1, EGF, MOG, FGF5, PLK4, AZGP1, SPP1, TWIST2, FRS2, KCNMB4, ERBB2, SPRED2, BMPER, SIRT5, B2M, ETS2, IL33, PCDH11Y, SAFB, PDHA1, CP, TNFSF13B, PDPN, MDM4, THRA, IRF2, TCF3, NQO1, ELOB, CREB1, SEMA6A, SFTPA1, TNF, IGF1, PRKCE, STAT3, CITED2, SMARCA4, ITK, APBA3, RUNX3, PLCG1, DICER1, FER, LGI1, FOS, IDO1, KLF4, ADAMTS1, KDM4D, ICMT, DUSP9, PTTG1, VEGFA, EBF3, CNDP2, TMX1, CD47, EPHB4, KRT17, FGFR3, BSG, FGF1, HAND1, F3, IGFBP3, CDKL2, CSF2, IFIT2, RBM3, RAB7A, IL9, ATP5MC1, IL4, CD5, TRAF3, SUMO4, TBX5, APLN, FAF1, MEF2C, IRAK3, PPP1R14B, HIF1A, CDKN2A, FOXO6, BTNL2, LIF, CACNA1G, GATA4, CHD5, EAF2, PRDM1, PIM3, SFTPD, CAT, ACVRL1, DPF2, NTN4, LASP1, RPL13A, TICAM1, IHH, CD70, SYK, OPRM1, MSX2, EDAR, ZBTB32, KRAS, PLG, FXN, SLC25A12, SLC25A5, CD44, MICU1, SOD3, LGALS3, FCAR, INSR, CNTFR, CASP8, SP1, SMARCA2, DLL4, TRIM33, IL17A, RETNLB, GLRX2, PTPN23, LTBR, PTPN2, COL18A1, LOXL2, ZFP91, ERG, CSF1, HMOX1, CEBPE, HDAC4, BIRC5, PIP4K2C, HGF, CXCL10, RAET1E, MARK2, PPP3CA, PECAM1, NXF1, TEAD4, TLX1, IL2, PLAU, CGA, PPARD, CCL2, ZMPSTE24, BSCL2, EGR1, MBNL3, ESRP1, IL13RA2, GATA1, ALDOA, IL3, PSMA1, ANXA7, GAPDHS, KITLG, TRPS1, IGL, BMP4, EDN1, PSMB5, TGFB1, MPI, HEPH, GLIPR2, TRAF2, NODAL, HDAC1, FITM2, OGA, AKT1, TLR2, PPIF, STOML2, LETM1, GJB6, HCST, SLC12A6, ALDH1A2, HNRNPA2B1, HSD17B10, MAP3K7, LSP1, CCN1, PKD1, PDK1, UTRN, F2, UQCC2, GDF2, TP53, TGFBR2, IL6, TRPC1, HMOX2, PHF5A, NR4A1, PARM1, WNT3A, LILRB3, PROX1, HOXA10, FUT4, MYCN, TLR9, SMAD3, BCL2L1, IK, CTNNB1, USP6, LEP, SPI1, FOXP1, TNIP3, TRIM29, NKX3-1, VHL, ARMCX3, ACOX1, PRNP, IL18, TREM1, PLCB2, CTBP1, HOXD10
Column: NIHMS1521221-supplement-Table_S2.xlsx-MHC_II__upstream_regulatorsPBS-Upstream_regulators_of_MHC-II_versus_MHC-II-_cells_30_days_after_Mock-infection
Caption: in MHC II+ MMs from r3LCMV-infected mice relative to mock-infected controls at day 30 (**Supplementary Table 2**)

Genes (233): LGALS3, RASAL3, ACTN1, ABCB1, TNFSF13B, LYVE1, TIE1, RYK, JCAD, LILRB3, RAMP2, CCDC62, RTN1, CFB, HLA-DQB1, NAAA, GOLM1, TRERF1, C3, HLA-DMA, CDC42BPA, SLPI, ADGRA2, TNFRSF14, LRP6, ZIC1, SLC25A19, ADGRL2, VILL, AKT3, CXCL16, CHRNB4, NAPSA, TMEM47, SELPLG, EGFL7, EPB41L3, SLAMF7, CCL22, GSTM5, NFIA, CIAPIN1, TM4SF1, H2AJ, SLC40A1, CD79B, TLN2, CALHM6, IL2RG, HPGDS, MAP7D3, POSTN, PTPN22, NSA2, HAVCR2, KLHL3, CPQ, MPZL1, SCUBE1, SPIRE1, KCNN4, PTPRK, CPNE8, HAUS8, CD81, HLA-DQA1, SLAMF8, PECAM1, ITGAX, CD72, PTPRM, HLA-DMB, ROBO4, SH2D1B, HID1, CLEC10A, ISLR, RAP1GAP2, MMRN2, PLBD1, C1orf21, SLC15A2, MCUB, MOGAT1, CRABP1, BAG1, GNGT2, HLA-DOB, LILRA5, NEDD9, ZNF394, RPL18, CACNA1G, SCO1, FBLN5, MMP12, JAML, SLC4A8, ITPRIPL2, ACAA1, CAVIN2, KLF8, CAPG, ARHGAP29, CLU, PLPP3, CD200R1L, EEF2, CORO2B, PCDHGA1, GATA2, ATP8B4, ECM1, TSPAN7, ADGRG1, ADGRE5, HLA-DRB5, FGFR1, VHL, SCOC, LY9, PLAC8, AFAP1L1, CD300LD, DCLRE1C, TSPAN32, H2BC3, PTPRB, PADI2, PSTPIP1, SH3BGRL2, F2RL1, CD93, SCARF1, CENATAC, CD55, BATF3, CLEC7A, HLA-DOA, TPH1, LSP1, CDH17, GLI3, CCR2, S1PR1, PHF11, GRB10, C1QTNF1, NHSL2, TMEM51, MCEMP1, FN1, DAB2IP, CIITA, CPE, SGCE, PLA2G2D, MBOAT1, CDHR1, VSIG4, CLEC4C, CXCL13, TIMD4, GABBR1, GAMT, CD74, FAM107A, PLPPR4, NHP2, FCSK, TLCD3B, PARVG, RTL5, MAP4K1, MORC4, SLAMF6, COLEC12, FGR, DOCK9, LAT2, KIAA1217, KDR, GAPT, EDNRB, SLAMF9, BCL2A1, CDH5, LAIR1, CCDC136, CCN1, MPEG1, TAF12, TCIM, CYFIP2, NR3C2, NOVA1, SNAP25, LPCAT2, GLIPR1, PSMB7, NDRG2, ENPP3, GRK6, UACA, ESYT2, EPAS1, RHOJ, JCHAIN, GJA1, MTUS1, PILRA, TBC1D1, INSL6, ABI3, EIF3H, ATP1B2, GJB2, CYP4F2, SCIMP, SIRPB1, RASAL2, DEXI, PTK2B, NHERF2, IGF2R, CLDN5, CLDN11, ENPP6, IMPG2, BMP4, CXXC5, PILRB, SPG21
Column: NIHMS1521221-supplement-Table_S2.xlsx-Gene_Expression_LCMV-Ingenuity_Gene_Symbol
Caption: in MHC II+ MMs from r3LCMV-infected mice relative to mock-infected controls at day 30 (**Supplementary Table 2**)

Genes (394): KDM6B, ACOX1, BMPER, CXCR3, WT1, CYBA, NPAS3, SGCB, DPF2, COL18A1, MAPK14, POU2F1, GTF2IRD1, DCN, LOXL2, MMP9, CNTFR, PCDH11Y, CTCF, WLS, GDNF, COL5A1, MTA3, IKZF1, PTEN, IK, IL13RA2, DPH2, F2, C3, GATA1, TLX1, IRF1, RFX5, DNASE2, IL11RA, PLA2G2D, PGR, PTPN2, PLPP3, PAX5, REL, NUPR1, RASSF8, NRAS, SPIB, CXCL8, ETS1, NPLOC4, PLCG1, HAND2, BRMS1, TNFRSF11A, RELB, RELA, NR1I3, IL13, NOX4, ARMCX3, TGFB1, HOXA3, TYROBP, OGA, RPL13A, BRAF, CHMP3, KLF3, ZBTB16, EBI3, ZBTB32, FGF8, APLN, PRL, PRDM1, SMAD4, YY1, PCYT1A, HRG, B2M, NOX1, CARD8, F2R, HOXA9, EPAS1, FCGR2A, MMP1, RETNLB, PARP9, BGN, MYCN, CDKN2A, HOXC9, ATG7, TFPI2, LAMA2, TGFBR2, PDLIM2, HAND1, NFIL3, BMP4, SMARCC1, NOTCH1, LGALS9, IRF3, PLAU, MBD1, DNAJC15, TICAM1, PLG, GATA2, UFD1, TP53, VCAN, GJB6, ERG, JUN, POU4F1, ZNF431, NR3C2, ZNF254, EPHB4, MAP3K7, MDC1, SMARCA2, INSC, PKIA, CSF2, FGF9, GJA1, NTN4, CIITA, ARID2, STAT1, ISL1, IGF1, GALNT6, CCN2, MPO, VEGFC, ZNF429, RBM17, IL21, KITLG, ADCYAP1, CUL2, PRNP, DLL4, EBF1, IRF8, WNT3A, ZNF528, HPS1, IL4, RUNX2, PGRMC1, RUNX1, HMX2, APOE, TLR3, SPI1, EDN1, FOS, COL3A1, CEACAM1, BCOR, ADAM10, CLASP2, PKD1, ADAMTS1, TGFB3, DMD, EDAR, CD70, ZNF85, PTGDR2, HNRNPA2B1, CD40LG, FAAH, EAF2, HIF1A, SOX4, PIAS4, ZNF100, IL1B, FBXW8, DICER1, TAB1, NCF1, DPH1, TAF12, RAET1E, RASSF1, CTNNAL1, CTSD, RET, CCR2, PLOD1, NEUROG1, ENG, F3, KRT3, CLDN6, ELOC, FOXO6, HNF4A, GH1, FUT8, SMARCC2, MYC, ZFP91, IL2, PAX3, TNF, HSP90AA1, FGFR2, HIC1, HOXA10, HDAC1, KMT2D, EHD3, TWIST1, LMO2, ESR2, VEGFA, CEBPA, CD40, AXIN2, ZNF665, FGF5, MSI2, CCL20, RPS19, NDST1, MYD88, ITK, NOG, HNRNPK, CDH2, CCN1, FSHR, PDIA3, CACNA2D1, COMP, TNFRSF4, BNIP3L, SERPINF1, USP6, STAT4, MOG, SMURF2, FZD8, HHEX, BSCL2, LCN2, FGF2, BCAP31, CXCL12, NQO1, IL10RA, IFNG, POU2F2, PPP2CA, ZNF91, CD44, RUNX3, MYOF, ZNF43, HCST, NKX2-3, IPO9, PACS1, BCL2L1, HIPK2, POR, VHL, NBN, CSF1, NOS2, MYT1, ST6GALNAC2, ICMT, UPF2, NDST2, DYSF, SP1, LAMP2, NKX2-1, ALKBH5, BMP7, IL15, E2F1, ELOB, LIPE, BMPR2, TGM2, TRPC5, GRB10, FZD1, BIRC5, TAF4B, PROM1, ERBB2, SMARCA4, PPIF, SMC3, TREM1, BID, BRD2, GDF2, NFKB1, IL10, PRKCD, SNAI1, RYK, HOXA7, KLF2, DNAJC5, RAB9A, HRAS, TBX5, ZNF708, KDM4D, CTNNB1, PKP2, TNFSF14, IRF7, PROX1, BTNL2, KDM1A, SATB1, SEMA6A, TRIM33, IL27, MITF, TEAD4, BCL2A1, EGF, STAT3, BATF2, PRKAG3, FAS, CP, FAM3B, LTBR, EGR1, TRPM2, MMP2, IGFBP2, APPL1, GRIA4, SIRT6, RILP, GATA6, FERMT2, WWTR1, TCF12, AMOT, APP, CEP290, TMOD1, DAB2IP, INSIG1, TGFB2, GJA3, IHH, FRS2, IGL, TLR2, TRIM24, IGF2R, YBX1, MAP2K1, DNAJC24, CXCL10, PDCD1, TWIST2, IFNAR1, PDCL3, LGALS1, PHF5A, IL6, PRKCE, SLC19A1, PARM1, LYL1, INPP5D, IL3, TRAIP, NCSTN, CELA2A, JAK2, NUDT2, BCL6, PPP1R14B
Column: NIHMS1521221-supplement-Table_S2.xlsx-MHC_II__upstream_regulatorsLCMV-Upstream_regulators_of_MHC-II_versus_MHC-II-_cells_30_days_after_LCMV-TFP_infection
Caption: in MHC II+ MMs from r3LCMV-infected mice relative to mock-infected controls at day 30 (**Supplementary Table 2**)

Paper: PMC6481670
